Gene lists read by software from the paper's tables and supplementary files (Rummagene). Names were converted to human gene symbols, whatever the organism studied; row order is not kept.

Genes (719): ABCB6, ABCG1, ABTB2, ACOT7, ACP5, ACSL1, ACTA2, ACTN3, ADAM19, ADAM9, ADAMTS14, ADAP1, ADPRH, AFAP1L2, AFDN, AHRR, AIM2, AK4, AKAP5, ALAS1, AMZ1, ANK1, ANLN, ANXA2, ANXA4, ANXA5, APBB2, APOBEC3B, APOBEC3C, APOBEC3F, APOBEC3G, APOBEC3H, APOD, APOL1, ARAP3, ARG2, ARHGAP10, ARHGAP11A, ARHGAP18, ARHGEF12, ARID3A, ARL6IP1, ASAP2, ASB2, ASF1B, ASPHD2, ASPM, ATOSB, ATP10D, ATP6V0D1, ATP6V1D, ATP8B4, ATP9A, ATXN1, AURKA, AURKB, AUTS2, B3GNT5, B3GNT8, B4GALT2, BATF, BATF3, BBS12, BCAR3, BCAT1, BCOR, BIRC5, BLM, BMAL2, BMERB1, BMF, BMP2K, BORCS6, BRCA1, BSPRY, BUB1, BUB1B, C11orf96, C12orf75, C14orf119, C18orf54, C1GALT1C1, C1orf216, C3AR1, CABLES1, CALHM2, CAMK1, CAPN12, CARD6, CARMIL3, CASP3, CAV1, CAVIN3, CBLN3, CCDC71L, CCDC74A, CCL3, CCL3L1, CCL5, CCNA1, CCNA2, CCNB1, CCNB2, CCNF, CCR1, CCR2, CCR3, CCR5, CD109, CD151, CD2, CD276, CD38, CD58, CD59, CD63, CD68, CD70, CD74, CD80, CD82, CD86, CD9, CD93, CDC20, CDC25A, CDC45, CDCA2, CDCA3, CDCA5, CDCA8, CDK1, CDK2AP1, CDKN2A, CDKN2B, CDKN3, CDT1, CEBPD, CENPA, CENPE, CENPF, CENPM, CEP55, CHDH, CHST3, CHST7, CIITA, CKAP2L, CKLF, CKS1B, CKS2, CLDND1, CLIC1, CLIC3, CLIC4, CLIC5, CMTM1, COL9A2, COLGALT2, CORO1C, CPNE7, CPOX, CPPED1, CRACR2B, CREB3L3, CRMP1, CSF1, CSF2, CSF2RB, CST7, CTLA4, CTNNA1, CTNNAL1, CTSB, CTSL, CTTN, CXCL8, CXCR3, CXCR6, CYS1, CYSTM1, DAPK2, DCAF12, DCBLD1, DCPH1, DDI2, DENND3, DENND6B, DEPDC1, DEPDC1B, DHCR24, DHFR2, DIAPH3, DLGAP5, DMRT2, DOCK5, DOK1, DRAM1, DSE, DTHD1, DTL, DUSP4, DYNLL1, DYRK3, E2F7, E2F8, EBI3, ECE2, EDARADD, EEIG2, EGLN3, EIF4EBP1, ELOVL6, EMP1, ENTPD2, EPAS1, EPOP, ERI1, ERMP1, ESCO2, ESPL1, ETV7, EVA1B, EVC, EXO1, F2R, FABP5, FAM110A, FAM110C, FAM167A, FAM174B, FAM3C, FASLG, FAXC, FES, FHL3, FILIP1L, FLVCR2, FN1, FOXB1, FOXM1, FOXP3, FRMD4B, FRMD6, FSD1L, FURIN, G0S2, GAB2, GALM, GALNT2, GALNT4, GAPDH, GCNT1, GDE1, GEM, GFI1, GFOD1, GFPT2, GGH, GIMAP6, GINS2, GIPR, GK, GLDC, GNG4, GNLY, GNPTAB, GOLIM4, GOLM1, GPR137B, GPR15, GPR157, GPR171, GPR19, GPR68, GPRIN1, GPSM2, GPT2, GRAMD1B, GTSE1, GZMA, GZMB, H2AC6, H2BC12, HAP1, HASPIN, HAVCR1, HAVCR2, HEATR9, HES1, HES4, HEY1, HIC1, HJURP, HLA-DPA1, HLA-DQA1, HLA-DQA2, HLA-DQB1, HLA-DRA, HLA-DRB1, HLA-DRB5, HLX, HMMR, HMOX1, HOMER2, HOPX, HOXB4, HSPA1A, HSPA1B, HSPA6, HVCN1, HYAL3, ICAM1, IDH1, IFI30, IGFN1, IKBIP, IKZF4, IL10, IL12RB2, IL13, IL17RB, IL1A, IL21, IL2RA, IL2RB, IL33R, IL4, IL9R, INAVA, INPP1, INPP5F, IQGAP3, IRAK2, IRF5, ITGA1, ITGA2, ITGA9, ITGAV, ITGAX, ITGB5, ITPRIPL2, JAG2, JPT1, KBTBD7, KCNC3, KCNH4, KCNK1, KCNK5, KCTD11, KCTD21, KEAP1, KIAA1217, KIAA1671, KIF11, KIF14, KIF15, KIF18A, KIF18B, KIF20A, KIF23, KIF2C, KIF4A, KIF7, KIFC1, KIFC3, KIR2DL4, KNL1, L1CAM, LACC1, LAG3, LAIR2, LAMB3, LAT2, LAYN, LBH, LDLRAD4, LGALS1, LGALS3, LGMN, LHFPL2, LIF, LIMA1, LIMS1, LPCAT2, LRFN4, LYN, MACIR, MAF, MAFG, MAGI1, MAMLD1, MAN1A1, MBOAT7, MCM10, MCM4, MELK, MET, METTL13, MGME1, MGST2, MICAL2, MINPP1, MKI67, MMP25, MNMIP1, MPST, MPZL1, MRPL51, MT1E, MTHFD1L, MTMR11, MUC12, MYB, MYBL2, MYL6B, MYO1B, MYO1C, MYO1E, MYO7A, MYOF, MYRF, MZB1, NAPSA, NBL1, NCALD, NCAPG, NCAPH, NCDN, NCF4, NCR3, NCS1, NDC80, NDFIP2, NEBL, NEIL3, NEK2, NETO2, NFIL3, NMB, NMUR1, NOL3, NQO1, NR5A2, NRP1, NRP2, NT5DC2, NTNG2, NTRK1, NTRK2, NUSAP1, NXPH4, OAS1, OASL, OLFM2, OPN3, ORAI3, OSBP2, OTOF, P2RX5, P4HA2, PALLD, PANX2, PAQR4, PARS2, PBK, PCLAF, PCSK6, PCTP, PDCD1, PDCD1LG2, PDE4A, PDGFA, PDIA6, PDK4, PDLIM7, PELO, PERM1, PERP, PGAM1, PHEX, PHF23, PHKA1, PHLDA3, PHTF1, PIF1, PIP5K1B, PKMYT1, PLAAT3, PLAU, PLD1, PLEKHN1, PLEKHO2, PLIN2, PLK1, PLS3, PLXNB2, PMCH, PMEPA1, PMP22, POGLUT2, POLQ, POP1, POU2AF1, PPARG, PPIF, PPP1R18, PPP1R26, PRC1, PRDM8, PRF1, PRKAR1A, PROB1, PRR5L, PRRG4, PSEN2, PTMS, PTPN22, PTPN7, QNG1, QPCT, RAB27A, RAB31, RAB33A, RACGAP1, RAD51, RAD51AP1, RAD54L, RALA, RAMP1, RASGRP4, RBBP8, RBM47, RBPJ, RDH10, RDX, REEP2, RGS3, RGS9, RHOC, RMI1, RMI2, RNASE6, ROM1, ROR2, RPP25, RRAD, RRM2, RTN2, RTP4, RUMY2, RUMY3, RUMY4, RXRA, RYR1, S100A11, S100P, SACK1G, SALL4, SAPCD2, SASH3, SCD, SCO2, SDC4, SECTM1, SELPLG, SEMA4A, SEMA7A, SERAC1, SERPINE1, SETBP1, SFT2D1, SGMS2, SGO2, SH2D2A, SH2D4A, SHC4, SHCBP1, SIX4, SKA3, SKIL, SLC16A1, SLC16A13, SLC16A3, SLC1A1, SLC1A4, SLC1A5, SLC25A20, SLC25A53, SLC26A4, SLC27A2, SLC29A1, SLC2A8, SLC35E4, SLC35F2, SLC35G2, SLC39A1, SLC41A2, SLC43A3, SLC5A3, SLC7A5, SLCO4A1, SMC4, SMCO4, SMIM3, SMOX, SNX8, SPAG1, SPATS2L, SPHK1, SPIRE1, SPN, SPOCK1, SPSB1, SQLE, SQSTM1, SRXN1, ST8SIA4, STARD8, STBD1, STMN1, STON1, STRIP2, STT3A, STX1A, SUOX, SYNGR3, SYT11, SYTL2, TASL, TBC1D16, TBXAS1, TIAM2, TICAM2, TICRR, TIGIT, TIMP2, TIPE2, TJP2, TK1, TLCD3A, TM6SF1, TMCC2, TMEM140, TMEM165, TMEM217, TMEM250, TMEM273, TMEM44, TMEM60, TMOD1, TNFRSF11A, TNFRSF12A, TNFRSF18, TNFRSF1B, TNFRSF4, TNFRSF8, TNFSF11, TNFSF4, TNS1, TNS3, TOP2A, TOR4A, TOX2, TP73, TPM4, TPRG1, TPTEP2-CSNK1E, TPX2, TRIB1, TRIP13, TROAP, TSPAN13, TSPAN2, TST, TTC22, TTC9C, TTK, TUBB3, TUBB6, TXN, TXNDC15, TXNRD1, TYMP, TYMS, UBE2C, UBE2T, UBTD2, UBXN10, UCK2, UGDH, UHRF1, VANGL1, VDR, VEGFA, VKORC1L1, VLDLR, VSTM4, VWF, WARS1, WEE1, WHRN, YARS1, YWHAG, YWHAH, ZBED2, ZBTB32, ZC3H12C, ZC3HAV1L, ZCCHC18, ZCCHC24, ZDHHC14, ZG16B, ZNF282, ZNF322, ZNF704, ZNRF1, ZSCAN9, ZSWIM3
Column: Table2.xlsx-S2A-Gene_ID

Genes (620): ABCB6, ABI3, ABTB2, ACOT7, ACSL1, ACTA2, ACTN3, ADAMTS14, ADAP1, ADPRH, AFAP1L2, AFDN, AIM2, AK4, ALOX5AP, AMZ1, ANGPTL6, ANLN, ANXA2, ANXA5, AOAH, APMAP, APOBEC3B, APOBEC3C, APOBEC3D, APOBEC3F, APOBEC3G, APOBEC3H, APOL1, ARAP3, ARHGAP11A, ARHGAP18, ARHGEF12, ARL6IP1, ASB2, ASF1B, ASPHD2, ASPM, ATP10D, ATP1B3, ATP2B4, ATP6V1A, ATP6V1D, ATP8B4, ATP9A, ATXN1, AURKA, AURKB, B3GNT5, B3GNT8, BBC3, BBS12, BCAT1, BCOR, BIRC5, BMAL2, BMERB1, BMF, BORCS6, BRCA1, BSPRY, BUB1, BUB1B, C12orf75, C14orf119, C17orf58, C1GALT1C1, C1orf216, C3AR1, CABLES1, CADM1, CALHM2, CAMK1, CAPN12, CARD6, CARMIL3, CASP3, CAV1, CAVIN3, CCDC74A, CCL3, CCL3L1, CCL4, CCL4L1, CCL4L2, CCL5, CCNA2, CCNB1, CCNB2, CCNF, CCR1, CCR2, CCR3, CCR5, CCRL2, CD109, CD2, CD200R1, CD276, CD38, CD58, CD59, CD68, CD70, CD72, CD74, CD80, CD86, CD93, CDC20, CDC25A, CDC45, CDCA2, CDCA3, CDCA5, CDCA8, CDK1, CDKN2A, CDKN2B, CDKN2C, CDKN3, CDT1, CEBPD, CENPA, CENPE, CENPF, CENPM, CEP55, CHN2, CHST12, CIITA, CKAP2L, CKLF, CKS1B, CKS2, CLDND1, CLDND2, CLIC1, CLIC3, CLIC4, CLIC5, CLSTN3, CMTM1, COL9A2, COLGALT2, CORO1C, CPNE7, CPPED1, CRACR2B, CREB3L3, CRIM1, CRMP1, CSF1, CSF2, CST7, CTNNA1, CTNNAL1, CTSB, CTSC, CXCR3, CXCR6, CYRIA, CYS1, CYSTM1, DAPK2, DCAF12, DCBLD1, DDI2, DENND3, DENND6B, DEPDC1, DEPDC1B, DHCR24, DHFR2, DIAPH3, DLGAP5, DMRT2, DNAJC5, DOCK5, DOK1, DRAM1, DTHD1, DTL, DUSP18, DUSP4, DYNLL1, DYRK3, E2F7, E2F8, EBI3, ECE2, EDARADD, EEIG2, EFNA5, EIF4EBP1, ELOVL6, EOMES, EPAS1, EPOP, ERI1, ERMP1, ESCO2, ESPL1, ETV7, EVA1B, EVC, EXO1, F2R, FABP5, FAM167A, FAM174B, FAM3C, FASLG, FBXO30, FCGR3A, FOXB1, FOXM1, FOXP4, FRMD4B, FRMD6, FSD1L, G0S2, GAB3, GALM, GALNT2, GALNT3, GAS7, GCNT1, GEMIN7, GFI1, GFOD1, GGA2, GGH, GIMAP4, GIMAP6, GIPR, GK, GLDC, GNGT2, GNLY, GNPTAB, GOLIM4, GPR137B, GPR171, GPR19, GPR68, GPRIN1, GPSM2, GRAMD1B, GTSE1, GZMA, GZMB, GZMK, H2AC6, H2BC12, HASPIN, HAVCR2, HDAC9, HEATR9, HIC1, HJURP, HLA-DPA1, HLA-DPB1, HLA-DQA1, HLA-DQB1, HLA-DRA, HLA-DRB1, HLA-DRB5, HMMR, HMOX1, HOMEZ, HOPX, HOXB2, HOXB4, HSPA1A, HSPA1B, HSPA6, HVCN1, HYAL3, ICAM1, IDH1, IFI27L2, IFI30, IGFN1, IKBIP, IL12RB2, IL1A, IL2RA, IL2RB, IL9R, INAVA, INPP1, INPP5F, IQGAP3, IRAK2, IRF5, ITGA1, ITGA2, ITGA9, ITGAX, ITGB5, ITPRIPL1, ITPRIPL2, KBTBD7, KCNH4, KCNK5, KCNK6, KCTD11, KCTD21, KEAP1, KIAA1217, KIAA1671, KIF11, KIF14, KIF15, KIF18A, KIF18B, KIF20A, KIF23, KIF2C, KIF4A, KIF7, KIFC1, KIFC3, KIR2DL3, KIR2DL4, KNL1, LACC1, LAG3, LAIR2, LAMB3, LASP1, LAT2, LAX1, LBH, LGALS1, LGALS3, LMNB1, LPCAT1, LRFN4, LRP12, LYN, LYST, MACIR, MAF, MAN1A1, MANEAL, MCM10, MCM4, MELK, METRNL, METTL13, MGAT1, MGME1, MGST2, MICAL2, MINPP1, MKI67, MPST, MXRA7, MYBL2, MYL6B, MYO1B, MYO1E, MYO7A, MYOF, MYRF, MZB1, NBL1, NCALD, NCAPG, NCAPH, NCDN, NCF4, NCR3, NCS1, NDC80, NDFIP2, NEIL3, NEK2, NETO2, NKG7, NOL3, NPC1, NQO1, NR5A2, NRP1, NRP2, NT5DC2, NTNG2, NTRK1, NUF2, NUSAP1, NXPH4, OASL, OLFM2, ORAI3, OSBP2, P2RX5, P4HA2, PANX2, PAQR4, PARS2, PBK, PCBD1, PCLAF, PCTP, PDCD1, PDE4A, PDGFA, PELO, PERM1, PERP, PHEX, PHF23, PHLDA3, PHTF1, PIF1, PIK3AP1, PIK3CG, PIP5K1B, PKMYT1, PLAAT3, PLAU, PLD1, PLEK, PLEKHF1, PLEKHN1, PLEKHO2, PLK1, PLOD1, PLXNB2, PLXNC1, PMCH, PMEPA1, POGLUT2, POLQ, POLR3K, POP1, POU3F1, PPARG, PPP1R16B, PPP1R18, PRC1, PRF1, PRKAR1A, PROB1, PROK2, PRR5L, PRRG4, PTMS, PTPN22, PTPN7, PYCARD, QNG1, QPCT, RAB10, RAB27A, RAB31, RAB33A, RACGAP1, RAD51, RAD51AP1, RAD54L, RALA, RAMP1, RBPJ, RCAN2, RDH10, RDX, REEP2, RGS3, RGS9, RMI1, RMI2, RNASE6, RNF135, RRM2, RTP4, RTP5, RUMY2, RUMY3, RUMY4, RYR1, S100A11, SAC3D1, SACK1G, SALL4, SAPCD2, SCD, SDC4, SELPLG, SEMA4A, SERPINE1, SETBP1, SFT2D1, SGMS2, SGO2, SH2D2A, SHC4, SHCBP1, SKA3, SKIL, SLA2, SLC16A3, SLC1A1, SLC1A4, SLC1A5, SLC25A20, SLC25A53, SLC27A2, SLC29A1, SLC2A8, SLC35E4, SLC35G2, SLC41A2, SLC43A3, SLC5A3, SLC6A6, SLC7A5, SLCO4A1, SLFN11, SMC4, SMCO4, SMIM3, SMOX, SPAG1, SPATS2L, SPN, SPOCK1, SQLE, SRXN1, ST8SIA4, STARD8, STBD1, STMN1, STT3A, STX1A, SYNGR3, SYNM, SYT11, SYTL2, TASL, TBC1D2B, TBXAS1, TFEB, TIAM2, TICAM2, TICRR, TIPE2, TK1, TLCD3A, TM6SF1, TMCC2, TMEM140, TMEM165, TMEM217, TMEM250, TMEM273, TMEM60, TNFRSF11A, TNFRSF12A, TNFRSF18, TNFRSF1A, TNFRSF4, TNS1, TOGARAM2, TOP2A, TOR4A, TOX2, TP73, TPX2, TRIB1, TRIP13, TROAP, TSHZ3, TST, TTC22, TTC9C, TTK, TUBB, TUBB3, TXNDC15, TXNRD1, TYMP, TYMS, UAP1L1, UBE2C, UBE2T, UCK2, UGDH, UHRF1, VANGL1, VDR, VEGFA, VLDLR, VWF, WEE1, WHRN, YARS1, YWHAH, YWHAQ, ZBED2, ZBTB32, ZC3H10, ZC3H12C, ZC3HAV1L, ZCCHC18, ZCCHC24, ZDHHC14, ZG16B, ZNF282, ZNF322, ZNF469, ZNF704, ZNF79, ZNRF1, ZSCAN22, ZSCAN9, ZSWIM3
Column: Table2.xlsx-S2B-Gene_ID

Genes (194): ABCA1, ACTN1, ACVR1B, ADGRE2, ADRB2, AHRR, AKAP5, ANK1, APOD, ASAP2, ATP6V0A1, B3GAT1, BCAR3, BEX3, C11orf96, C1orf21, CABLES1, CACNA1H, CADM1, CCL20, CCL4L1, CCL4L2, CCL5, CCNA1, CCR4, CCR7, CD9, CFH, CHDH, CHN2, CHST3, CLDND2, COL10A1, COL6A1, COL6A2, CRIM1, CSF2RB, CTSL, CTSW, CX3CR1, CXCL8, CXCR5, CYRIA, CYS1, CYSLTR1, DENND5A, DIP2C, DLL1, DST, DTHD1, EFNA5, EGLN3, ELAPOR2, ENC1, ENPP2, EOMES, EPHA1, FAAH2, FAM110C, FAM171A1, FAXC, FBLN7, FCRL3, FES, FGFBP2, FGR, FILIP1L, FLNB, FLVCR2, FN1, FOXB1, GAS7, GLB1L2, GLIS3, GNG4, GNGT2, GNLY, GPR15, GPR157, GPR183, GZMH, GZMK, HDAC9, HES1, HEY1, HLX, HOMER2, HPCAL4, HRH2, IGFBP4, IGSF9B, IL10, IL17RB, IL18RAP, IL1A, IL3RA, IL7R, IRS2, ITGA9, ITGAX, KCNC3, KCNK1, KIAA1217, KIR2DL3, KIR2DL4, KLF4, KLRB1, KLRG1, LAYN, LGMN, LGR6, LHFPL2, LILRB1, LPCAT2, LRP12, LRRC32, LTK, LYZ, MAGI1, MAL, MATK, MCOLN3, MFGE8, MRC2, MTMR11, MVB12B, MYO1E, NCF2, NEBL, NKG7, NRARP, NRP1, NRP2, NTRK2, OSBPL5, PCSK6, PDGFD, PDK4, PHKA1, PLEK, PLEKHA7, PLK2, PLS3, PMCH, PMP22, PPP2R2B, PRSS21, PTCH1, PTPN13, PTPN3, RAB31, RALGPS2, RASGRP4, RBM47, ROR2, RORC, RPP25, RRAD, RTP5, S100P, S1PR5, SELL, SH2D4A, SLAMF7, SLC12A7, SLC26A4, SOX4, SPEF2, SPHK1, SPIRE1, SPOCK1, SRGAP3, STAP1, SUOX, SYNM, TIAM1, TIMP1, TMEM178B, TMEM63C, TMOD1, TMTC1, TNFRSF8, TNFSF11, TNS1, TNS3, TRPV3, TSHZ2, TSHZ3, TSPAN13, TTC16, TUBB6, VAV3, VNN2, YBX3
Column: Table2.xlsx-S2C-Gene_ID

Genes (47): CAMK4, CXCR4, EEF1B2, FLT3LG, FOS, FOSB, FOXP1, GADD45B, IL7R, JUNB, JUND, KLF2, LEF1, NOP53, NOSIP, NR4A2, PIK3IP1, PTGER4, RGCC, RPL10A, RPL17, RPL21, RPL22, RPL3, RPL30, RPL32, RPL34, RPL36A, RPL37A, RPL38, RPL5, RPL9, RPS12, RPS20, RPS21, RPS27, RPS27A, RPS29, RPS6, SBDS, SLC2A3, TCF7, TNFAIP3, TSC22D3, TSPYL2, YPEL5, ZFP36L2
Column: Table3.xlsx-S3A-FeatureID

Genes (48): CAMK4, CXCR4, EEF1B2, FLT3LG, FOS, FOSB, FOXP1, GADD45B, IL7R, JUNB, JUND, KLF2, LEF1, NOP53, NOSIP, NR4A2, PIK3IP1, PTGER4, RGCC, RPL10A, RPL17, RPL21, RPL22, RPL3, RPL30, RPL32, RPL34, RPL36A, RPL37A, RPL38, RPL5, RPL9, RPS12, RPS20, RPS21, RPS27, RPS27A, RPS29, RPS6, SBDS, SLC2A3, TCF7, TNFAIP3, TSC22D3, TSPYL2, TXNIP, YPEL5, ZFP36L2
Column: Table3.xlsx-S3A-FeatureName

Genes (26): ALOX5AP, BHLHE40, CEBPD, CST7, CTSC, FYN, GLIPR1, GNLY, GZMA, GZMH, HCST, HOPX, ID2, IFNG, ISG15, ITGAL, KLF6, KLRB1, LYAR, MAP1LC3B, MYO1F, NKG7, PMAIP1, PRF1, PTPRCAP, RGS1
Column: Table3.xlsx-S3B-FeatureID

Genes (29): ALOX5AP, BHLHE40, CCL3, CCL4, CCL5, CEBPD, CST7, CTSC, FYN, GLIPR1, GNLY, GZMA, GZMH, HCST, HOPX, ID2, IFNG, ISG15, ITGAL, KLF6, KLRB1, LYAR, MAP1LC3B, MYO1F, NKG7, PMAIP1, PRF1, PTPRCAP, RGS1
Column: Table3.xlsx-S3B-FeatureName

Genes (48): ANXA2, ATP6V0E1, BST2, CD38, CD4, CD53, CD59, CD7, CKLF, CTLA4, CTSB, CXCR3, CXCR6, FKBP1A, GBP2, GIMAP4, GPX1, GZMB, IL2RA, IL2RG, IL32, LAG3, LGALS1, LGALS3, LY6E, MPG, MYL6, PIM2, PLAAT4, PPP1R18, PTMS, PYCARD, REEP5, S100A10, S100A11, S100A6, S1PR4, SEC11A, SELPLG, SERPINB1, SRGN, STING1, SYNGR2, TIMP1, TNFRSF1B, TNFRSF4, TPM4, UCP2
Column: Table3.xlsx-S3C-FeatureID; Table3.xlsx-S3C-FeatureName

Genes (31): ATM, CCNL1, CELF2, DDX17, EML4, FOSB, HNRNPH1, ITGAL, JUND, LENG8, MACF1, MYO1F, NFKBIZ, NKTR, OGA, OGT, PDE3B, PNN, RNF213, RORA, RSRP1, SF1, SLC38A2, SMG1, STAT3, TGFBR2, TMC8, TMEM259, TSPYL2, USP15, ZNF292
Column: Table3.xlsx-S3D-FeatureID

Genes (44): ATM, CCNL1, CELF2, DDX17, EML4, FOSB, HNRNPH1, ITGAL, JUND, LENG8, MACF1, MT-ATP6, MT-ATP8, MT-CO1, MT-CO2, MT-CO3, MT-CYB, MT-ND1, MT-ND2, MT-ND3, MT-ND4, MT-ND4L, MT-ND5, MT-ND6, MYO1F, NFKBIZ, NKTR, OGA, OGT, PDE3B, PNN, RNF213, RORA, RSRP1, SF1, SLC38A2, SMG1, STAT3, TGFBR2, TMC8, TMEM259, TSPYL2, USP15, ZNF292
Column: Table3.xlsx-S3D-FeatureName

Genes (50): ANP32E, ANXA2, BANF1, CARHSP1, DEK, DUT, ENO1, GSTP1, H1-4, H1-5, H2AX, H2AZ1, H2AZ2, H4C3, HMGA1, HMGB1, HMGB2, HMGN2, HSPD1, JPT1, LDHA, LSM4, MACROH2A1, MKI67, NUCB2, NUSAP1, PCLAF, PCNA, PHF19, PKM, PRDX1, PRDX3, PTTG1, RAN, RANBP1, RPA3, RRM2, SIVA1, SLC25A5, SNRPD1, STMN1, TALDO1, TPI1, TUBA1B, TUBB, TUBB4B, TXN, TYMS, UBE2C, YWHAH
Column: Table3.xlsx-S3E-FeatureID; Table3.xlsx-S3E-FeatureName

Paper: PMC12687561
